Gene lists read by software from the paper's tables and supplementary files (Rummagene). Names were converted to human gene symbols, whatever the organism studied; row order is not kept.

Genes (14): ACTC1, CSRP3, MYBPC3, MYH6, MYH7, MYL2, MYL3, PRKAG2, TNNC1, TNNI3, TNNT2, TPM1, TTN, VCL
Column: v1.xml-Table_I-IA_Disease_genes_for_hypertrophic_cardiomyopathy_HCM

Genes (11): AKAP9, ANK2, CACNA1C, CAV3, KCNE2, KCNH2, KCNJ2, KCNQ1, SCN4B, SCN5A, SNTA1
Column: v1.xml-Table_III-IIIA_Disease_genes_for_Long_QT_syndrome

Genes (12): AKAP9, ANK2, CACNA1C, CAV3, KCNE1, KCNE2, KCNH2, KCNJ2, KCNQ1, SCN4B, SCN5A, SNTA1
Column: v1.xml-Table_III-Unnamed_1

Paper: PMC3489013
